Gene lists read by software from the paper's tables and supplementary files (Rummagene). Names were converted to human gene symbols, whatever the organism studied; row order is not kept.

Genes (5): NCR1, IL2RB, FCGR3A, KLRK1, ICAM1
Column: cells-14-01252.nxml-Table_3-Gen

Paper: PMC12384078
